Gene lists read by software from the paper's tables and supplementary files (Rummagene). Names were converted to human gene symbols, whatever the organism studied; row order is not kept.

Genes (8): RPS13, RPS15, RPS16, RPS17, RPS18, RPS19, RPS20, RPS21
Column: SC-015-D4SC04304A-s001.pdf-3-Unnamed_5

Paper: PMC11342151
